Paper: PMC7064390
Gene lists read by software from the paper's tables and supplementary files (Rummagene). Names were converted to human gene symbols, whatever the organism studied; row order is not kept.

Column: v1.xml-Table_1-Gene
Genes (18): ACSBG1, ADAMTS7, CHRNA3, CHRNA5, CHRNB4, CIB2, CRABP1, CTSH, DNAJA4, HYKK, IDH3A, IREB2, MORF4L1, PSMA4, RASGRF1, SH2D7, SKIC8, TBC1D2B

Column: v1.xml-Table_3-Gene
Genes (10): C4A, CASP8, CATSPER2, CTSH, HLA-DQA1, HLA-DQB1, IREB2, PNPO, PSMA4, SLC12A7
